Paper: PMC6404781
Gene lists read by software from the paper's tables and supplementary files (Rummagene). Names were converted to human gene symbols, whatever the organism studied; row order is not kept.

Column: v1.xml-Table_1-Type
Genes (11): MYH2, MYH3, MYH4, MYH6, MYH7, MYH7B, MYH8, MYL11, MYL3, MYL4, MYL7

Column: v1.xml-Table_2-Gene_name
Genes (12): MYH1, MYH2, MYH3, MYH4, MYH6, MYH7, MYH7B, MYH8, MYL1, MYL11, MYL2, MYL3

Column: v1.xml-Table_3-Gene_name
Genes (11): MYH1, MYH3, MYH4, MYH6, MYH7, MYH8, MYL1, MYL11, MYL2, MYL3, MYL7

Column: v1.xml-Table_4-Gene_name
Genes (5): MYH2, MYH4, MYH6, MYH7, MYL3
